Source: Rummagene, which extracts columns of genes from supplementary tables. Genes are given as human symbols even where the study used another organism, and not in the table's order.

Genes (1054): ETV6 MAP6 LNP1 ARHGAP26 CD33 PCSK6 CNDP2 ATP1B1 ZNF787 TERT KPNA1 CYP4F12 FANCC ASMTL PLA2G4C STIL CP TP73 KIAA0513 GAS2L1 EPHA4 TRIM6 OR6C75 ZSWIM5 CHCHD6 SCAPER SLC25A44 CREB3L1 ZNF574 CCDC18 SPINK4 KANSL3 DLST RNF187 PDE5A PTPRD ADD2 SHANK2 RAB10 ADGRB3 LPP PDZD2 CNOT3 KLHL9 STAT1 KCNIP3 CEP192 MYH11 PIM2 COL4A3 SRC GSTM1 PRSS35 ZNF585B UBXN6 UBE2T PPP1R14C CBFA2T3 THPO TENM2 BCL3 SEC14L6 SPI1 PPL RAB20 HPGDS MS4A14 JAK3 HRAS ZNF383 DNAJC21 PRAME TNF SOAT1 MECOM BCL2L1 CBFB GNB1 FGF12 SAXO1 SRBD1 MAD2L2 EPHA10 STOX1 GBE1 PLCG2 MPO ANKRD55 ISG20 BLM WWOX RUNX3 TGM6 CDK9 SRSF2 GSTK1 MEAK7 KDM5A ZAP70 PDZRN3 CD4 USH1C SRP54 ITPRID1 CDK6 SLC39A11 TUBGCP6 CBFA2T2 POU4F1 SUZ12 MDM2 GLCCI1 CYP2E1 EGLN3 MLF2 S100A8 FBXW7 LYL1 OARD1 PSIP1 ERC1 CCDC39 SYCE1 MAPK10 WLS SGCZ BIRC2 CD22 ANXA5 CYCS RAD51B CYP2C19 C2orf76 GPAT3 IL10 CCDC3 PTPRT PCBP3 SNTG1 ERCC6L2 CEBPZ SPARC NOTCH2 TC2N MYC SGK1 PMAIP1 MTARC1 TET2 STAB1 LRRTM4 INSL6 IL2 FBH1 PRKAR1A ARHGAP31 NUMA1 RGS7 TBC1D5 PHAX CCND3 RUNX2 DMGDH MAPK8 SBK1 H2AC18 KISS1 FOXN3 MLLT10 CAMK1G KDR NRG3 ANXA4 BRD4 COL23A1 MERTK PIK3CB SAMD9 CRTC1 CDKN2B PROX2 EGFR CD19 NFYA DNER NDUFB6 RAB11FIP4 ERG BID TAL2 MBD2 GATA3 IL15RA OLFML3 FUT4 MYO1D CACNB1 METAP1D PHF6 LEF1 EIF4E C9orf153 NUGGC FANCL ABCG2 ATP8B1 CUX1 TCF3 MYBL2 TRAK1 PTK2B PIM1 ROR1 FLI1 TGFB1 CNR2 KIAA1958 SLC20A2 SYK CHMP5 ID2 PTPRA ASRGL1 DNAJC1 PALLD CPNE4 IDH1 ARHGEF10L IL36RN FES DOCK10 JAK1 NLGN1 CSGALNACT1 BCOR FANCE CDK1 GRIA4 BPIFB2 CDK2 RPS6KA2 MTOR STAT5B CCDC66 OPN1LW MLLT3 LHX4 AKT2 AFF1 CCNA1 PML KIF2A SLC9A9 P2RX7 NUP50 DCLK1 HLA-A CDKN2A HECTD3 FOXP1 DEK BTBD9 HLA-C KCNN1 WRAP53 MTMR3 ASB15 KCNAB1 SHISA6 TMEM260 IL7R DNMT1 CST3 SVIL CSF3 VOPP1 GPR161 GALNT14 DHDDS COL18A1 RB1 CCDC144A GADL1 CECR2 GRK5 NTM CEMIP MSH3 PBX1 ARHGEF12 CD40 TMEM87B SNX9 BTK GRID1 RRAS ERCC2 DENND6A HOMER2 MYO3B LMO2 FXYD6 VWA5A ADA BCL6 TOPORS ANKRD26 CLEC4C GCFC2 TNFSF10 CDH13 OTUB2 SETD2 HMOX1 ABI3BP CCND2 SIRT1 PCSK5 TTLL11 ROS1 FANCM SGCG C9 IL38 TNR CDKN1A FLVCR2 AK9 CTNNA2 VEGFA KMT2A B3GALT5 ABTB2 LINGO2 HOXC13 KRT83 CD14 CFAP299 ARL11 NT5DC2 DCAF6 WWC1 CASP3 MMP3 KRAS DPP6 MAPK12 NVL TYMS IL15 AQP9 CCNA2 PRXL2A CCR6 EBP FETUB RPS14 CNTLN CD7 BRCA2 MACROD2 DEFB127 TBC1D9 JDP2 KCNJ15 CASP7 SLCO6A1 KDM1A TTC21A FASLG RNPS1 ETV4 MSH2 FANCA IFNA2 EHD3 HDAC9 CYP1A1 MROH7 BMI1 MMP9 TRIM13 TTLL5 RECQL4 ERMP1 FUS CEBPA PRAM1 UROD ERCC4 ZNF205 MCL1 LCK FLT1 GAB1 PTPN14 ME3 TCL1A CD9 FLT3 AFF3 CALR IL1B KMT2C FGFR1 CSF3R ZNF800 EWSR1 SUN5 AKAP12 LYN DNMT3B IRF2BP2 IL3 HSP90AA1 TBL1XR1 HECW1 BCL2L11 CADM2 BIRC5 ZBTB16 FOXI1 NSD1 WT1 S100A10 MEIS1 TFRC HDAC4 AACS TMOD1 LNX1 CD2 GRIK5 ZIM2 THSD7A LRRC3B XPO1 CLEC12A TMEM132D DR1 IFI30 RAB3GAP1 ATP8A2 AFDN CRACR2A MLF1 CAMK1D SETBP1 GSTT1 MEGF9 PHYKPL FMNL2 NOTCH1 EBF1 LDLRAD4 EFL1 CBL TUT7 ELANE RPTOR MTHFR WRN SUCLG2 PAG1 TCIRG1 MARCHF4 HAVCR2 GPR26 LRP1 U2AF1 IPO11 OAS3 NRP1 CLSTN2 ASXL2 ST6GALNAC5 C11orf65 GATA2 TOP2A TF PAX5 XKR4 PROM1 PRSS54 FSD2 RAD51C IQUB APLF IRF8 DLEU7 KIR3DL1 PICALM MYD88 AIRIM CCN4 PALB2 NR4A1 F12 ANXA6 MARCKSL1 NFATC2 AGR2 PSG11 PTPN11 CD47 RBCK1 SNX30 SLC22A1 PLXDC2 ENAH CASR ST18 IFNA1 HNRNPH1 CCL19 ZNF555 MET PHACTR1 FAS PEG3 UACA MYB CRLF2 CMIP PDE8B LRRC56 IKZF1 DHX15 USP13 CHRNA7 XYLT1 PDGFRA MYO18B RNF126 ACSL6 ACACA PLAC8L1 GRAMD4 TACC2 POMGNT2 TLX1 ANK3 ATP2C2 XRCC2 ZRANB3 TMEM259 CCER1 CHGA ACOXL KIT TLX3 ADAM23 PPFIA2 DPP10 PIK3CA ARR3 ATF2 LIF ZNF93 RASGRP1 IGSF21 PKHD1 DOCK3 KCNQ1 ZNF618 NQO1 SMYD3 DKC1 DDX3X SASH1 AUTS2 ZNF730 COLEC10 KCNB2 EPHX1 COL4A2 ARHGEF18 TRIO CBLC PCDH15 DAB1 CLN8 FAM3D ABCB1 SEZ6L IFNG CASP8 ERBB4 FOS ITGA2B FIP1L1 SF3B2 NUP153 PIK3CG CHN2 JUN FRMD8 FAM107B LDLRAD3 FANCF GLIS1 EP300 TEK IDH2 CC2D2A KITLG ITGAL TCEA2 ITGA4 SLC35F3 GSN POT1 SF3B1 RPS15 CHEK2 IL7 CSF1R NELL1 ITPK1 FOXO1 CD34 IGH RPSA SEMA5A ZBBX CTSZ ABCC3 HPS1 RIMBP2 CDK14 HSPB1 MRTFA CDA RUNX1 TMEM14A ALX4 DAPK1 GPR183 GSTP1 CFAP263 DGKB ITGAM AKT1 COL26A1 PTPRG LARS1 NR1I3 MX1 IL2RA STAT6 CACNA2D1 H2AC4 TSC2 CDC37L1 ABL2 KIAA0930 GRK6 CD38 FBXO21 CBLB SOCS1 BCO1 H1-0 SPSB1 KCNH1 MRPS27 KHNYN DPH1 EPO PIK3CD INPP4B LINGO1 G6PD DCK CCR7 CNOT7 RTN4RL1 REN COL15A1 FXR1 MLLT1 SH3GL1 RHCG BCL11B SPATA6L NUDT15 ATL2 DNMT3A ARID5B RUNX1T1 FAM149A MRPL19 NCEH1 ZFP91 ARID4A NBN CREB5 TVP23A ADCY7 CIB3 NEUROD6 PALM2AKAP2 ASXL1 LTBP1 BRIP1 CRKL PARP1 CD274 PVR APC TRIM46 PLXNA2 PPP2R2C METAP2 CREBBP TUBB2A SEPTIN9 ARHGEF33 SOS1 SBDS LRRTM2 ICE1 HPSE2 USP44 RTEL1 PGS1 SPTBN1 IKZF3 ANPEP NEDD4L ZFHX3 ARID5A NTRK3 ITGAX H1-2 PTGS1 XRCC3 BCL10 FCER2 PARD3B CD80 NPM1 NAV2 MVP SYNGR1 HIF1A NCOA2 LHFPL3 RARA IL1A IRF1 TRG ASB2 SLC19A1 TMEM161B BCL2 MPC2 SLC30A8 HDAC10 DDAH1 ERBB2 GORASP1 YLPM1 FMN2 BUB1B EPHA6 IL6 CEP72 SPG7 CXADR CAV2 ELMO1 COL22A1 GRIN2B NEMP1 MINAR1 NUP214 CCND1 PABPC1 STIM2 GDPD5 TRIM77 KDM7A FSTL5 MAP2K1 BAX TRIM6-TRIM34 CHIC2 S100Z TP53 TRA CXCL8 CCDC149 VSIG4 CEBPD DHFR MTTP HDGFL2 ADARB2 STAT3 RPS6KA1 FHIT PI16 NF1 NAV3 A1CF APAF1 FHL2 SLC34A1 AP3B1 MAP1S ATM PHGDH TRD MCAM CD5 CDKN1B HLF CAPG ARHGAP28 CD6 WWC2 JAK2 CDK4 STK32C NWD2 KAT6A NTRK1 NXT1 ELL RGS2 PXDN FOXO3 GFI1 EPOR TNFRSF8 GLB1L2 TCL1B SAMHD1 NDUFA5 VHL C19orf47 SLC1A6 TPMT PBXIP1 CDCA8 RABGEF1 MPL C10orf90 MN1 SET PDGFD DNTT SORCS2 NAB2 CSMD2 GPR39 ULK1 FANCB FARS2 CTNNA1 PSMF1 PYROXD2 SBF2 CTNNB1 MDM4 PTPRC MAPK1 OVCA2 THSD7B RAD21 ZNF407 MRPL28 SH2B3 XIAP CACNA2D3 ACTB IL4 SAMD9L IRF4 SALL4 CSMD1 RPS24 CACNA1E TZMP1 RAD51 CALD1 RAF1 TMEM266 AHI1 ADH4 CDX2 NCAM1 GTF2I PLEKHB1 PTPA PAM PGCKA1 CREB1 CHRNE EZH2 ABCC1 TRB MYCN TDRD12 MME CACNA1B MAP3K19 HOXA9 TAL1 HIVEP3 ILKAP LIFR MLLT6 ATN1 ASIC2 TLE6 BAG1 MGST1 TMED5 RAB36 CSF1 MSH6 SLC20A1 DOCK2 ABL1 BACH2 HIP1 AHCYL2 CXCL12 DIAPH3 EML6 BTBD8 ST8SIA3 TRH BAALC SHROOM3 WHAMM ANXA2 EXTL3 DOK5 GP2 OR6P1 NRAS TTN FRMD4A ZDHHC2 SLX4 TLE4 ASF1B DIMT1 DLGAP2 SYT2 SPRY4 KANK1 CXCR4 FANCD2 CHRNA1 ANK2 CSF2 FANCI HGF RCL1 GLI3 DDX41 PRDM16 RBM15 HOXA10 ANKRD16 LPAR1 CAPN2 CPOX LRBA RGPD2 PDE4D LAP3 ARL5C NEURL3 POLR1D PARP9 TNRC6A POLR3A RBMS3 STAT5A GALNT2 COL6A5 GEM PDE4B PTEN MAP2K7 ERBB3 IL3RA NABP1 TCTA CTLA4 DNAH17 BRAF FLVCR1 ZBTB7A KLF9 FANCG NUP98 CCDC6 EIF4EBP1 NECTIN2 SLC1A4 SCT BCR TMEM248 CTC1 TENM4 EHMT2 RBFOX3 IQCM SUB1 CASP9 OR6Y1 PIGA PPARG SH3RF2 AFF4 PCBP4 SH3RF3 CTSH ISCA1 MLIP LMX1B CD44 H4C2 ADAMTS9 PRKCQ C7orf33 RASGRP3 CEBPB LIG4 RPN1 MLLT11 TLX2 ENO2 BRCA1 AGFG2 OR6C1 PLA2G5 IL6ST GATA1 TBX22 ROBO1 HS3ST4 PDGFRB LZTR1 TRIM34 AGRN SORBS1 SV2B
Column: Table2.xlsx-Sheet1-Gene

Genes (113): CSF1R ITGA4 MDM4 IDH1 JAK3 TERT CCND1 ITGAL PPARG CYP1A1 SGK1 METAP2 PIK3CA PIM1 CCND3 BRAF EPHA6 MTOR PDE4D REN LPAR1 KDM5A MMP9 EPHA4 EGFR NR1I3 MAPK8 ABCG2 MAPK1 KIT MPO CDK1 BRD4 FLT3 CDK9 TYMS NTRK3 PIK3CG HSP90AA1 ABCC1 PIM2 MAP2K1 CASP7 CD38 VHL PTGS1 ROS1 GRK6 SIRT1 CASP3 MME PRKCQ PTPN11 CASR MDM2 MCL1 P2RX7 CDK4 AKT1 TOP2A CACNA2D1 BCL2L1 RASGRP3 CACNA1B TNF STAT5B G6PD ABL1 CDK6 CDK2 JAK1 FGFR1 RPS6KA1 MAPK10 CNR2 FLT1 RAF1 CCND2 ERBB4 SYK ABCB1 PARP1 JAK2 PIK3CB IL6ST LCK HIF1A CYP2C19 ZAP70 HPGDS NTRK1 IL1B ADA ITGA2B DAPK1 AKT2 MMP3 CREBBP LYN PIK3CD PDGFRA MET SRC PDE4B PDE5A CBFB EZH2 ERBB2 CHEK2 KDR MERTK PDGFRB EPHX1
Column: Table3.xlsx-Sheet1-Gene_symbol

Genes (20): PIK3CA CCND1 ERBB2 SRC TNF AKT1 MCL1 MTOR IL1B ABL1 KIT MDM2 LYN BCL2L1 HSP90AA1 EGFR CASP3 HIF1A MAPK1 JAK2
Column: Table4.xlsx-Table_S4-Name

Genes (604): CRHR1 POLA1 MMP9 ACP1 CLK4 F10 ALPL CD81 IGFBP3 PTK2 ACVRL1 CA9 HMGCR KDR SLC6A1 NR4A2 SHBG HPGDS DAGLA GLO1 AKR1C1 SLC22A12 GABRA3 MAPK1 PRKCG NR1I2 TK2 GCK RAF1 FGFR1 F2R ACE MIF FAP AKR1A1 TRPM8 PLA2G2A SNCA HCRTR2 CAMK2D CTSL PDGFRA TGFBR2 IGFBP4 CYP3A4 EPAS1 JAK3 MC5R FGFR2 NTRK2 PSEN2 PCSK7 NTRK3 FNTA TTK TOP2A DHODH FDFT1 HIF1A NR3C1 REN FAAH DYRK1A ADA MC3R CNR2 ADORA3 EDNRB MMP8 NOS2 CDK2 AGTR1 PRF1 CDK18 NEK6 JAK1 ATP12A EPHA6 FABP5 AKR1C3 PRKCH CSNK1D SLC6A2 ENPP2 ARG1 TOP1 CTSS PTP4A3 TRPV1 CTSG THRB PRKCD BACE1 NCSTN UPP1 ESR2 MMP7 GLRA2 CHEK2 BRD3 ADAMTS5 EPHA8 CSF1R PTGDR PTPN11 LIMK1 HSPA1A EGLN1 GYS1 MME PPARG KDM4E ITGB7 TYRO3 BMX LTB4R PDE4A PLA2G7 TNKS2 NEK2 TNF RIPK3 DYRK1B FNTB CALM1 MAPK11 CCKBR CDK7 CAMK2B PSEN1 CYP51A1 STAT5B PTPN2 ALOX5AP EPHB3 EGFR PRSS1 KCNMA1 PGA5 GLRA1 EZH2 EPHA5 C5AR1 AVPR2 PIK3CB GSK3B CACNA2D1 PLEC CA3 STS APH1A AKR1C2 CYP26B1 CYP2C9 SRD5A1 AHR CHEK1 CMA1 CDK4 IKBKE PTGFR IDO1 ITGB3 GSTM2 IMPDH1 PDE9A OPRM1 CLK1 MMP14 MC1R TTL GABRB3 ITGA4 GABRA2 GRM1 NQO2 TYR ACHE RASGRP3 AVPR1A SLC6A4 CACNA2D2 PRKCZ ACKR3 MAP3K20 SLC18A3 PARP1 ABCB11 CENPE GABRA1 ERBB2 MGAM SGK1 PLK4 EPHB4 PIK3CD PRKCE AKT1 TBXA2R UBA2 CNR1 CYP19A1 CA12 NLRP3 SCN9A ADAM17 GPR119 EPHA4 RORC CHUK KMT5A PRKCB AURKA MAPK7 PSENEN HTR2B PRKDC GRK6 LCK ITGB2 MC4R FLT1 HCK GRIA2 MST1R S1PR5 LPAR4 BACE2 HTR1A RBP4 P2RY12 PTGIR CDC25C MAP2K1 MKNK2 MPO ADORA1 PTPN6 SLC6A3 CA14 RPS6KA1 PGK1 ADORA2A F11 EPHA2 CDK5R1 ESRRB NAMPT PTPRF DAPK1 LPAR6 MAPK15 HSD17B1 THRA JAK2 CTSD GPR35 PDE4C EPHA3 MET IL1B RIPK2 CDK6 CXCR1 CYP2C19 GAK NAE1 GCGR PDE3B FFAR1 CASP7 PGR GRB2 RPS6KA5 LRRK2 KCNK3 BCL2L1 ALOX5 HTR7 CD38 PTGS1 MMP2 ITGAV VHL PTGS2 FGR PIM1 ADAMTS4 FKBP5 OPRK1 RET S1PR4 VAV1 FLT3 IGFBP6 CHRM2 ODC1 MAST3 PLAT CLK3 PIM2 GPR4 PAK1 HSD17B2 APH1B SIRT1 AR CYP2D6 CDK9 ALOX15 DHCR7 FASN FYN PYGM IDH1 TRPA1 PTGER4 MCL1 CSNK2A1 ICAM1 PDE4D EPHA7 ERBB4 AKR1B10 LPAR2 ROS1 NOX4 SQLE LDLR NR1H4 MAPK13 FABP4 UGT2B7 CCNB3 SLC22A6 ITK CCND3 MDM2 S1PR1 PTPN1 LIPE XDH NTSR1 AXL BCHE IMPDH2 MAPK3 P2RX3 NTRK1 CCNT1 CDC7 ABCB1 HDAC1 TACR3 MTNR1B TIE1 PRKCA YES1 CFD TBK1 IGF1R TERT EPHA1 KCNH2 LPAR3 LNPEP SRC NR1I3 SHH AKT2 GRIN2A TAS2R31 ALOX12 PTGER3 ALK TKT IGFBP2 PYGL BCL2A1 MAP3K14 FABP3 DRD1 TRPV4 AMY1A CES2 IKBKB HSP90B1 S1PR3 CCR1 CYP1A1 PLK1 MMP1 CASP3 MDM4 GRM2 CYP1A2 PIK3C3 TNK2 SORD CBR1 MMP3 EPHX2 CYSLTR1 OPRD1 ROCK2 AKT3 PTGER2 CDC25B PDGFRB PKN1 AURKAIP1 GABRA5 CREBBP PIK3R1 EPHB2 TACR2 CA1 SERPINE1 CCNB1 PFKFB3 PLA2G4A SRD5A2 CDK17 PIK3CG MAP3K8 MMP12 HSP90AB1 SREBF2 CLK2 SLC6A9 TTR MAPK8 SLC5A2 AMPD2 ITGB5 CES1 SLC10A2 HTR2C FGFR4 MAPK10 IGFBP1 TYMS MAP2 LPAR5 CTSA SCD ABL1 MAPK9 SAE1 PDE10A PDE5A PPARD SMO NPC1L1 SERPINA6 GABRG2 LPAR1 NR3C2 PDE2A G6PD TBXAS1 HDAC6 PTGER1 CCND1 PPP1CC F2RL3 PER2 GHSR PDE4B CA13 HSD11B1 PLCG1 PTGDR2 SCN5A SLC5A1 CYP17A1 MAPT MMP13 EPHB6 PDE3A SLC16A1 EPHB1 CA5A MCHR1 MAOA ITGAL CASR GSK3A SYK ACACB TACR1 KIT MAOB PDE6A RORA METAP2 CPT1A APP CCNE1 PLG FGFR3 NR1H2 PGGT1B CA7 ADORA2B HSD17B3 CA2 HSP90AA1 ITGB1 CYP26A1 HPGD CDC25A CYP1B1 INSR PDE7A PLAU F9 CDK1 PTPRS TSPO EPHX1 ST6GAL1 CACNA1B CTSB HCRTR1 NR1H3 FKBP4 MPG AURKB MTNR1A CDK8 PREP CBFB CDK16 EDNRA VDR PPARA SIGMAR1 DUT IL6ST F2 CA6 MAP2K5 STK16 KCNA5 S1PR2 PLA2G1B GRIN1 KIF11 IGFBP5 P2RX7 OXTR CDK3 CA4 MYLK PIK3CA FKBP1A MTOR ABCC1 MERTK CCND2 LYN BRD4 BRD2 MAPK14 PRKCQ NUAK1 CDK5 HSD11B2 UBLCP1 DRD4 HAO1 CCNB2 TGFBR1 GPBAR1 CTRC ESR1 CFTR APEX1 TNKS DRD2 ABCG2 FABP1 HTR2A SLC8A1 ESRRA DRD3 AKR1B1 CHRM1 ITGA2B BRAF CALCRL ZAP70 MAPKAPK2 POLB AKR1C4 CETP ECE1 IRAK4 CCNC HSF1 OGT PTGES KDM5A
Column: Table1.xlsx-Table_S1-Gene_symbol

Paper: PMC12162526
